Paper: PMC9490875
Source: Rummagene, which extracts columns of genes from supplementary tables. Genes are given as human symbols even where the study used another organism, and not in the table's order.

Column: jo1c00406.nxml--cat
Caption: and negligible enantioselectivity for the major syn isomer, albeit good for the minor isomer (**Table 1**)  Catalyst Screening for the Reaction of 1–3 with Hydrocinnamaldehyde 4a to Afford 5a–7aaC1C2C3C4C5C6C7
Genes (6): C5 C7 C3 C6 C4A C2
